Paper: PMC11369029
Source: Rummagene, which extracts columns of genes from supplementary tables. Genes are given as human symbols even where the study used another organism, and not in the table's order.

Column: AME2-7-497-s001.xlsx-Table_S1-Unnamed_1
Genes (463): ABCB1, ABCC1, ABCG2, ABL1, ACHE, ACVR1, ADA, ADAM10, ADAM17, ADAMTS4, ADAMTS5, ADCY1, ADCY10, ADK, ADORA1, ADORA2A, ADORA2B, ADORA3, AGTR1, AHR, AKR1A1, AKR1B1, AKR1B10, AKR1C1, AKR1C2, AKR1C3, AKR1C4, AKT1, AKT2, ALDH2, ALK, ALOX12, ALOX15, ALOX15B, ALOX5, ALPG, ALPL, AMY1A, ANPEP, APEX1, APP, AR, ARG1, AURKA, AURKB, AURKC, AVPR2, AXL, BACE1, BCHE, BCL2, BCL2L1, BLK, BMP1, BMX, BRAF, BRD4, BRD9, BTK, CA1, CA12, CA13, CA14, CA2, CA3, CA4, CA5A, CA5B, CA6, CA7, CA9, CALM1, CAMK2B, CAMKK2, CAPN1, CASP3, CBR1, CCR1, CCR4, CD38, CDC25A, CDK1, CDK2, CDK4, CDK5, CDK6, CES1, CES2, CETP, CFD, CFTR, CHEK1, CHEK2, CHRM1, CHRNA7, CLK1, CNR1, CNR2, COMT, COQ8B, CPB1, CRHR1, CSF1R, CSK, CSNK1A1, CSNK2A1, CTNNB1, CTSB, CTSK, CTSL, CTSV, CXCR1, CXCR2, CYP11B1, CYP11B2, CYP19A1, CYP1A1, CYP1A2, CYP1B1, CYP24A1, CYP2C19, CYP51A1, DAPK1, DCTPP1, DDR1, DDR2, DHODH, DNM1, DNMT1, DPP4, DRD1, DRD2, DRD3, DRD4, DUSP3, DUT, DYRK1A, DYRK1B, ECE1, EDNRA, EGFR, EGLN1, EIF2AK3, EIF4A1, EP300, EPHA1, EPHA2, EPHA3, EPHA4, EPHA5, EPHA6, EPHA7, EPHA8, EPHB1, EPHB2, EPHB3, EPHB4, EPHX2, ERBB2, ERN1, ESR1, ESR2, ESRRA, ESRRB, F10, F2, F3, F7, FAAH, FASN, FCER2, FFAR1, FGFR1, FGR, FLT1, FLT3, FLT4, FTO, FUT4, FUT7, GABRA5, GAK, GBA1, GCGR, GCK, GLI2, GLO1, GPER1, GPR18, GPR35, GPR55, GRK2, GRK6, GRM2, GRM5, GSK3A, GSK3B, GUSB, GYS1, HCK, HDAC1, HDAC2, HDAC4, HDAC5, HDAC6, HDAC7, HIF1A, HMGCR, HPGDS, HRH4, HSD11B1, HSD17B1, HSD17B14, HSD17B2, HSD17B3, HSP90AA1, HSP90AB1, HSP90B1, HTR1A, HTR1B, HTR2A, HTR3A, HTT, IDH1, IGF1R, IL2, INSR, INSRR, IRAK4, ITK, JAK1, JAK2, JAK3, KAT2B, KCNH2, KCNJ1, KDM4E, KDR, KIF11, KIT, KLK1, KLK2, LAP3, LCK, LIMK1, LNPEP, LRRK2, LTB4R, LYN, LYPLA1, LYPLA2, MAOA, MAOB, MAP2K1, MAP2K2, MAP2K7, MAP3K12, MAP3K14, MAP3K7, MAP3K8, MAP4K2, MAP4K4, MAPK1, MAPK10, MAPK14, MAPK15, MAPK3, MAPK8, MAPK9, MAPKAPK2, MAPT, MCHR1, MCL1, MDM2, MELK, MERTK, MET, MGLL, MIF, MKNK1, MKNK2, MME, MMP1, MMP12, MMP13, MMP14, MMP15, MMP16, MMP2, MMP25, MMP26, MMP3, MMP7, MMP8, MMP9, MPG, MPO, MT-ND4, MTOR, MYLK, NAE1, NEK1, NEK2, NEK6, NFKB1, NOS2, NOX4, NQO1, NR3C1, NTRK1, NTRK2, NUAK1, ODC1, OPRD1, OPRM1, P2RX3, P2RX7, PAK1, PAK2, PAK3, PAK4, PARP1, PARP2, PCNA, PDE10A, PDE2A, PDE4B, PDE4C, PDE4D, PDE5A, PDE6A, PDE7A, PDF, PDGFRA, PDGFRB, PDK1, PDPK1, PEPD, PFKFB3, PGD, PHLPP2, PI4KB, PIK3C2B, PIK3CA, PIK3CB, PIK3CD, PIK3CG, PIK3R1, PIM1, PIM2, PIM3, PITRM1, PKN1, PLA2G10, PLA2G1B, PLA2G2A, PLA2G5, PLA2G7, PLAA, PLG, PLK1, PLK4, PNMT, POLA1, POLB, POLK, PPARA, PPARG, PRKACA, PRKCA, PRKCB, PRKCD, PRKCE, PRKCG, PRKCH, PRKCQ, PRKCZ, PRKDC, PRMT1, PRSS3, PSMG3, PTAFR, PTGES, PTGFR, PTGS1, PTGS2, PTK2, PTK2B, PTK6, PTPN1, PTPRS, PYGL, QPCT, RAF1, RELA, RET, ROCK1, ROCK2, RORC, ROS1, RPS6KA1, RPS6KA3, RPS6KB1, RXRA, SCARB1, SCN10A, SCN9A, SERPINE1, SGK1, SHBG, SIGMAR1, SLC22A12, SLC2A1, SLC5A1, SLC5A2, SLC6A2, SLC6A3, SLC6A4, SLC9A1, SOAT1, SOAT2, SPHK2, SQLE, SRC, ST3GAL3, ST6GAL1, STAT1, STAT3, SYK, TAS2R31, TBXA2R, TERT, TGFBR1, THRA, THRB, TK1, TNF, TNK2, TNKS, TNKS2, TOP1, TOP2A, TRAP1, TRPM8, TRPV4, TTR, TUBB1, TUBB3, TXK, TYK2, TYMP, TYMS, TYR, TYRO3, UPP1, VCP, WEE1, WNT3A, XDH, XIAP, XPNPEP2, YES1, YWHAG

Column: AME2-7-497-s001.xlsx-Table_S2-Unnamed_1
Genes (472): ABCB1, ABCC1, ABCG2, ABL1, ACHE, ACVR1, ADA, ADAM10, ADAM17, ADAMTS4, ADAMTS5, ADCY1, ADCY10, ADK, ADORA1, ADORA2A, ADORA2B, ADORA3, AGTR1, AHR, AKR1A1, AKR1B1, AKR1B10, AKR1C1, AKR1C2, AKR1C3, AKR1C4, AKT1, AKT2, ALDH2, ALK, ALOX12, ALOX15, ALOX15B, ALOX5, ALPG, ALPL, AMY1A, ANPEP, APEX1, APP, AR, ARG1, ATP4B, AURKA, AURKB, AURKC, AVPR2, AXL, BACE1, BCHE, BCL2, BCL2L1, BLK, BMP1, BMX, BRAF, BRD4, BRD9, BTK, CA1, CA12, CA13, CA14, CA2, CA3, CA4, CA5A, CA5B, CA6, CA7, CA9, CALM1, CAMK2B, CAMKK2, CAPN1, CASP3, CBR1, CCNB3, CCND1, CCND3, CCNE1, CCNE2, CCR1, CCR4, CD38, CDC25A, CDK1, CDK2, CDK4, CDK5, CDK5R1, CDK6, CDK7, CDK9, CES1, CES2, CETP, CFD, CFTR, CHEK1, CHEK2, CHRM1, CHRNA7, CLK1, CNR1, CNR2, COMT, CPB1, CRHR1, CSF1R, CSK, CSNK1A1, CSNK2A1, CTNNB1, CTSB, CTSK, CTSL, CTSV, CXCR1, CXCR2, CYP11B1, CYP11B2, CYP19A1, CYP1A1, CYP1A2, CYP1B1, CYP24A1, CYP2C19, CYP51A1, DAPK1, DCTPP1, DDR1, DDR2, DHODH, DNM1, DNMT1, DPP4, DRD1, DRD2, DRD3, DRD4, DUSP3, DUT, DYRK1A, DYRK1B, ECE1, EDNRA, EGFR, EGLN1, EIF2AK3, EIF4A1, EP300, EPHA1, EPHA2, EPHA3, EPHA4, EPHA5, EPHA6, EPHA7, EPHA8, EPHB1, EPHB2, EPHB3, EPHB4, EPHX2, ERBB2, ERN1, ESR1, ESR2, ESRRA, ESRRB, F10, F2, F3, F7, FAAH, FASN, FCER2, FFAR1, FGFR1, FGR, FKBP1A, FLT1, FLT3, FLT4, FTO, FUT4, FUT7, GABRA1, GABRA5, GAK, GBA1, GCGR, GCK, GLI2, GLO1, GPER1, GPR18, GPR35, GPR55, GRIN1, GRIN2A, GRK2, GRK6, GRM2, GRM5, GSK3A, GSK3B, GUSB, GYS1, HCK, HDAC1, HDAC2, HDAC4, HDAC5, HDAC6, HDAC7, HIF1A, HMGCR, HPGDS, HRH4, HSD11B1, HSD17B1, HSD17B14, HSD17B2, HSD17B3, HSP90AA1, HSP90AB1, HSP90B1, HTR1A, HTR1B, HTR2A, HTR3A, HTT, IDH1, IGF1R, IL2, INSR, INSRR, IRAK4, ITK, JAK1, JAK2, JAK3, KAT2B, KCNH2, KCNJ1, KDM4E, KDR, KIF11, KIT, KLK1, KLK2, LAP3, LCK, LIMK1, LNPEP, LRRK2, LTB4R, LYN, LYPLA1, MAOA, MAOB, MAP2K1, MAP2K2, MAP2K7, MAP3K12, MAP3K14, MAP3K7, MAP3K8, MAP4K2, MAP4K4, MAPK1, MAPK10, MAPK14, MAPK15, MAPK3, MAPK8, MAPK9, MAPKAPK2, MAPT, MCHR1, MCL1, MDM2, MELK, MERTK, MET, MGLL, MIF, MKNK1, MKNK2, MME, MMP1, MMP12, MMP13, MMP14, MMP15, MMP16, MMP2, MMP25, MMP3, MMP7, MMP8, MMP9, MPG, MPO, MT-ND4, MTOR, MYLK, NAE1, NCOR1, NEK1, NEK2, NEK6, NFKB1, NOS2, NOX4, NQO1, NR3C1, NTRK1, NTRK2, ODC1, OPRD1, OPRM1, P2RX3, P2RX7, PAK1, PAK2, PAK3, PAK4, PARP1, PARP2, PCNA, PDE10A, PDE2A, PDE4B, PDE4C, PDE4D, PDE5A, PDE6A, PDE7A, PDGFRA, PDGFRB, PDK1, PDPK1, PEPD, PFKFB3, PGD, PHLPP2, PI4KB, PIK3C2B, PIK3CA, PIK3CB, PIK3CD, PIK3CG, PIK3R1, PIM1, PIM2, PIM3, PITRM1, PKN1, PLA2G10, PLA2G1B, PLA2G2A, PLA2G5, PLA2G7, PLAA, PLG, PLK1, PLK4, PNMT, POLA1, POLB, POLK, PPARA, PPARG, PRKACA, PRKCA, PRKCB, PRKCD, PRKCE, PRKCG, PRKCH, PRKCQ, PRKCZ, PRKDC, PRMT1, PRSS3, PSEN2, PTAFR, PTGES, PTGFR, PTGS1, PTGS2, PTK2, PTK2B, PTK6, PTPN1, PTPRS, PYGL, QPCT, RAF1, RELA, RET, ROCK1, ROCK2, RORC, ROS1, RPS6KA1, RPS6KA3, RPS6KB1, RXRA, SCARB1, SCN10A, SCN9A, SERPINE1, SGK1, SHBG, SIGMAR1, SLC22A12, SLC2A1, SLC5A1, SLC5A2, SLC6A2, SLC6A3, SLC6A4, SLC9A1, SOAT1, SOAT2, SPHK2, SQLE, SRC, ST3GAL3, ST6GAL1, STAT1, STAT3, SYK, TAS2R31, TBXA2R, TERT, TGFBR1, THRA, THRB, TK1, TNF, TNK2, TNKS, TNKS2, TOP1, TOP2A, TRAP1, TRPM8, TRPV4, TTR, TUBB1, TUBB3, TXK, TYK2, TYMP, TYMS, TYR, TYRO3, UPP1, VCP, WEE1, WNT3A, XDH, XIAP, XPNPEP2, YES1, YWHAG
